Paper: PMC8714941 (part 4 of 5)
Gene lists read by software from the paper's tables and supplementary files (Rummagene). Names were converted to human gene symbols, whatever the organism studied; row order is not kept.

Column: mmc5.xlsx-S8K-Gene_symbol
Genes (1384): A4GALT, AAK1, ABCA10, ABCD3, ABHD10, ABHD12, ABHD4, ABHD5, ABI3, ABLIM1, ACAA2, ACAD9, ACAP1, ACBD5, ACER2, ACOX1, ACOX3, ACOXL, ACP1, ACSF2, ACTR1B, ACTR5, ACVR2B, ADA2, ADAM19, ADAM23, ADAMTS15, ADAT2, ADCK2, ADCY7, ADGRE1, ADGRE2, ADGRE3, ADPGK, AFAP1L2, AFTPH, AGAP2, AGK, AHNAK2, AIF1, AIM2, AKAP9, AKR1A1, AKR7A2, ALAS1, ALCAM, ALDH1A3, ALDH1L1, ALDH2, ALDH3A1, ALDH6A1, ALG8, ALOX5AP, ALPL, AMACR, AMPD3, ANAPC11, ANKEF1, ANKIB1, ANKMY2, ANKRD27, ANKRD28, ANO10, ANXA9, AOAH, AP1S1, APCDD1, APEH, APH1A, APOBEC3B, APOL3, APOO, AQP3, ARAP3, ARF4, ARFGEF2, ARFGEF3, ARHGAP12, ARHGAP25, ARHGAP31, ARHGEF26, ARL15, ARL6IP1, ARL6IP6, ARPC1A, ARSB, ASB2, ASL, ASPHD2, ATP10D, ATP5MF, ATP6V1F, ATP8B4, ATP9A, ATPAF1, ATRAID, ATRNL1, ATXN1, ATXN7L3B, AVL9, AXL, B4GALT1, B4GALT4, B4GALT6, BAALC, BAZ1B, BCKDHB, BCL2A1, BCL3, BDH1, BEND7, BHLHE40, BHMT, BIN2, BLOC1S5, BLTP3A, BMF, BMP8B, BPGM, BPHL, BRAF, BRCA1, BRK1, BSPRY, BTBD8, BTD, BTG1, BTK, BTLA, BUD31, C1QA, C1QC, C1R, C1S, C3, C3AR1, CABLES2, CALHM2, CAMK4, CAPN5, CAPN7, CAPNS2, CARD16, CASP1, CASP5, CAVIN1, CCDC146, CCDC15, CCDC152, CCDC169, CCDC71L, CCDC88A, CCN4, CCND2, CCNE1, CCR2, CCR4, CCR6, CCSER1, CD14, CD163, CD163L1, CD180, CD1A, CD2, CD209, CD27, CD2AP, CD300A, CD38, CD3E, CD4, CD40LG, CD44, CD5, CD53, CD55, CD69, CD74, CD82, CD99, CDC42EP5, CDC6, CDH11, CDH3, CDK16, CDK2, CDK5RAP1, CDKL5, CDR2, CDYL2, CEBPD, CELF2, CELSR1, CEMIP2, CEP295, CEP85L, CERS2, CETN2, CFH, CFHR1, CFHR3, CFHR4, CFI, CGN, CHAF1A, CHAF1B, CHCHD2, CHCHD3, CHD6, CHI3L2, CHMP1B, CHMP2B, CHMP4B, CHMP5, CHST11, CHST15, CHST2, CISD1, CISD3, CLASP2, CLCA2, CLCA4, CLDN1, CLDN3, CLDN4, CLDN7, CLEC2B, CLEC4A, CLEC4C, CLEC4E, CLEC7A, CLMN, CLTB, CLU, CLXN, CMKLR1, CNGA1, CNN2, CNNM4, CNPY2, CNRIP1, COA3, COG5, COL4A5, COL4A6, COL6A2, COL8A1, COP1, COPA, COPB2, COPG1, COPS6, CORO1A, COX17, CP, CPNE8, CPSF4, CPVL, CRAT, CRCP, CRIPT, CRLS1, CRYZL1, CSE1L, CSF1, CSF1R, CSF2RB, CSF3R, CST7, CTH, CTLA4, CTPS2, CTSK, CX3CR1, CXCL1, CXCL2, CXCL6, CXCR2, CXXC1, CYB561D2, CYB5A, CYBB, CYFIP2, CYGB, CYP27C1, CYP4X1, CYSLTR1, CYTH4, CYTIP, DAG1, DAP, DAPK1, DBI, DCAF12, DCAF16, DCLK1, DCN, DCXR, DDAH1, DDIT4, DDR2, DEFB1, DENND2B, DENND2C, DENND3, DENND4C, DET1, DGUOK, DHDDS, DHRS3, DHRS7, DIRAS2, DLD, DNAI4, DNAJC15, DNAJC19, DNAJC30, DOC2B, DOCK10, DOCK2, DONSON, DOP1B, DPM1, DPY19L3, DPY30, DPYD, DRAM2, DSC3, DSG3, DSN1, DTX4, DUOX1, DUOX2, DUOXA1, DUS4L, DUSP7, DYNC2LI1, DYNLL2, DYNLRB1, E2F1, EAF1, ECM1, EEFSEC, EHBP1L1, EHD2, EHHADH, EIF2AK1, EIF2AK3, ELAPOR2, ELK3, ELL2, ELOVL6, EML5, EMP3, EMX2, ENTPD1, ENTREP2, EPB41, EPB41L1, EPB41L5, EPCAM, EPHX3, EPS15L1, ERAP2, ERBB3, ERF, ERI3, ESYT1, ETV7, EVA1C, EVI2A, EVI2B, EXOSC2, EXOSC5, EXT1, EXTL3, F13A1, F3, FAHD2A, FAM110C, FAM120AOS, FAM185A, FAM20A, FAM20C, FAM220A, FAM78A, FANCD2, FANCE, FANCI, FANCL, FAS, FAT2, FBLN1, FBP1, FBXL20, FCER1A, FCGR2A, FCGR2B, FCGR2C, FCGR3B, FCMR, FERMT3, FGD5, FGF13, FGFBP1, FGL2, FIBP, FILIP1L, FJX1, FKBP4, FLG2, FLI1, FLNB, FLT3, FMOD, FN3KRP, FNBP1L, FOXA1, FOXF1, FPR1, FPR2, FREM2, FRMD4B, FRMD6, FSCN1, FUT9, FYB1, G6PC3, GAB2, GAB3, GALM, GALNT10, GALNT11, GANAB, GANC, GAPT, GAS7, GATAD1, GBGT1, GCNT2, GCNT4, GCSAM, GDAP2, GDI1, GDPD3, GFPT1, GFRA1, GGCX, GGT5, GGTA1, GIMAP4, GIMAP6, GIMAP7, GIMAP8, GJB2, GJB3, GJB4, GJB5, GK5, GLB1L2, GLI3, GLIPR1, GLO1, GLT8D1, GLT8D2, GMCL1, GMFG, GNAI1, GNAL, GNAO1, GNAQ, GNG2, GNLY, GOLGA2, GOLPH3L, GPKOW, GPN1, GPN3, GPR107, GPR153, GPR160, GPR183, GPR34, GPR65, GPR82, GPR87, GRAMD1B, GRAMD1C, GRHL3, GSDMC, GTF2B, GTPBP10, GTPBP2, GUF1, GUSB, H1-10, H1-2, HACD2, HACL1, HADH, HAS2, HAVCR2, HAX1, HCK, HDDC3, HEATR5B, HEBP1, HEG1, HGF, HID1, HINT2, HLA-DPB1, HLA-F, HMGCS1, HMGN2, HNF1B, HOOK1, HOXA1, HOXA2, HR, HS3ST3B1, HSD11B1, HSD11B2, HSDL2, HUWE1, ICA1, ICAM2, ICOS, IDH1, IDO1, IFI16, IFI27L2, IFNGR1, IFT122, IFT20, IFT22, IFT52, IFT56, IGFBP6, IGSF6, IL10, IL10RA, IL15RA, IL16, IL18, IL1R1, IL1RAP, IL20RA, IL27RA, IL2RA, IL2RG, IL32, IL4R, IL7R, INPP1, INPP4A, INPP5D, INTS14, IQCB1, IRAG1, IRAK3, IRF1, IRF4, IRF8, IRS1, IRX3, ITGA11, ITGA2, ITGA4, ITGA6, ITGAL, ITGAM, ITGAX, ITGB2, ITGB4, ITGB7, ITIH5, ITPR2, IVL, JADE1, JADE3, JAG1, JAG2, JAGN1, JAK3, JAML, JCHAIN, JOSD1, JTB, KALRN, KCNA3, KCNG1, KCTD1, KCTD12, KCTD15, KDELR2, KDELR3, KIF15, KIF22, KIF27, KIF5C, KIT, KLF12, KLF9, KLHDC3, KLHL15, KLHL24, KLHL3, KLHL6, KRABD4, KRIT1, KRT1, KRT13, KRT14, KRT15, KRT16, KRT17, KRT18, KRT2, KRT5, KRT6A, KRT6B, KRT6C, KRTCAP2, KSR2, L2HGDH, LAIR1, LAPTM5, LARGE1, LARP1B, LAS1L, LASP1, LAX1, LAYN, LBH, LCK, LCMT1, LCP2, LGR5, LHFPL6, LIG3, LILRB1, LILRB2, LILRB4, LIMD1, LIN7A, LLGL2, LMBRD2, LMTK2, LONRF2, LPAR1, LPCAT1, LPCAT2, LPXN, LRIG1, LRRC25, LRRC58, LRRC8C, LRRN4CL, LSM14B, LSM3, LSM4, LST1, LTBP2, LTBP4, LURAP1L, LY6D, LY96, LYNX1, LZTFL1, MAF, MAGED2, MAGEF1, MAL2, MALSU1, MAN2A2, MAP10, MAP3K6, MAPK3, MARCHF1, MARVELD1, MAZ, MB21D2, MBTD1, MBTPS2, MCC, MCM2, MCM3, MCM7, MCTP1, MCTP2, MCUR1, MDFIC, MED10, MED29, MED8, MEF2C, MEFV, MEIS1, METRNL, METTL18, METTL2A, METTL2B, MFNG, MGAT4A, MGST1, MICAL2, MICU3, MIGA1, MILR1, MIS18A, MITF, MKRN2, MLKL, MMP2, MMP9, MNDA, MOSPD3, MPEG1, MPND, MRE11, MRPL11, MRPL24, MRPL3, MRPL53, MRS2, MS4A6A, MSH2, MSH5, MSH6, MSRA, MST1R, MTCH1, MTMR4, MXRA8, MYBL2, MYC, MYCL, MYEF2, MYH10, MYLK, MYO1F, MYO1G, MYO5B, MYO6, NAA38, NAALADL2, NADK2, NAIP, NARS2, NAXE, NCAPG2, NCEH1, NCF1, NCF2, NCF4, NCKAP1L, NCKAP5, NCOA1, NCOA2, NCOA7, NCOR2, NDNF, NDUFA5, NDUFB11, NECTIN1, NECTIN3, NEDD4L, NEDD9, NEK4, NEMP1, NFASC, NFIA, NFS1, NGLY1, NINJ2, NIPAL1, NIPSNAP2, NIT2, NLK, NLRC5, NNMT, NOTCH1, NPR2, NPRL2, NR1D2, NR2F1, NR3C1, NRP2, NSUN5, NSUN7, NTAN1, NUAK1, NUP210, NXN, NXPE3, OAT, OCLN, OLFM4, OLFML1, OPA3, OR6B3, ORC5, ORMDL3, OSBP, OSGIN2, OSMR, OTUD7B, OXSR1, P2RX4, P2RY13, P2RY14, P4HTM, PAAF1, PABPC1L, PABPC4L, PADI1, PADI3, PAIP1, PAIP2B, PALLD, PAPPA, PARD6B, PAXIP1, PBRM1, PCBD1, PCDH7, PCDHGB7, PCK2, PCYT2, PDCD1LG2, PDE4B, PDE4D, PDIK1L, PDLIM3, PDLIM7, PDPN, PDRG1, PDXDC1, PEA15, PEBP1, PEX1, PEX11A, PEX19, PFKL, PGM3, PGR, PGRMC2, PHF11, PHF21A, PHF8, PHLDB2, PHYH, PID1, PIGF, PIGU, PIK3AP1, PIK3CD, PIK3CG, PIK3R4, PIK3R5, PIM2, PITX1, PKN1, PLAT, PLAU, PLD1, PLEC, PLEK, PLEKHG3, PLEKHG6, PLEKHJ1, PLS1, PLXDC2, PLXNA2, PLXNC1, PMEPA1, PMM1, PMP22, PMPCB, PMS2, PNPLA8, POF1B, POGK, POLA1, POLA2, POLD2, POLD3, POLDIP2, POLR2G, POLR2H, POLR2I, POLR2J, POM121, POM121C, POMGNT2, POP4, POT1, POU2AF1, PPARG, PPFIBP1, PPFIBP2, PPM1B, PPP1R16B, PPP1R26, PPP1R9A, PPP4R4, PRADC1, PRDM1, PRDX4, PREPL, PRICKLE2, PRIM2, PRKAR2A, PRKCE, PRR16, PRRX1, PSMB9, PSMC2, PTAFR, PTGER2, PTHLH, PTK7, PTMS, PTPRC, PTPRM, PXMP2, PYCR1, PYHIN1, RAB28, RAB3B, RAB5A, RAD18, RAET1E, RAF1, RALBP1, RALGAPA2, RALGPS1, RALY, RAPGEF3, RARB, RARRES2, RASA3, RASEF, RASL11B, RBBP4, RBBP7, RBL1, RBM47, RBMS3, RCC1L, RCSD1, RDM1, REP15, REPS2, RERG, RFC2, RFC4, RFC5, RFT1, RFTN1, RFTN2, RGS1, RGS18, RGS2, RGS6, RHBDF2, RHCG, RHEB, RHOH, RHOU, RINT1, RIPK4, RIPOR2, RLN1, RMI1, RNASE6, RNASEH2A, RND3, RNF152, RNF157, RNF167, RNF181, RNF217, RNF38, RNMT, ROBO1, ROMO1, ROR1, RPIA, RPP21, RPRD1B, RPS6, RPS6KA6, RPSA2, RRAS, RTCA, RTF2, RUMY2, RUMY4, RUNX3, S100A2, S100A3, S100A7, S100A7A, S100A8, SACK1A, SACM1L, SAMD4A, SAMSN1, SASH3, SASS6, SCAI, SCAND3, SCAP, SCNN1B, SCNN1G, SCO1, SCYL1, SDC4, SDK1, SDR16C5, SEC14L2, SEC22A, SEC22B, SECISBP2, SELENOI, SELPLG, SEMA4B, SEMA5A, SENP2, SEPTIN6, SERP1, SERPINA1, SERPINB13, SERPINB3, SERPINB4, SERPINB5, SERPINB8, SERPINF1, SERPING1, SFMBT2, SFN, SFXN2, SGIP1, SGK1, SGO1, SH2D1A, SH3BGRL, SH3BGRL2, SH3BP5, SH3PXD2A, SHB, SHMT1, SHQ1, SIGLEC10, SIGLEC12, SIGLEC9, SIRPA, SIRPB2, SIX1, SKP2, SLA, SLAMF1, SLAMF8, SLC17A5, SLC19A2, SLC22A5, SLC25A10, SLC25A11, SLC25A12, SLC25A17, SLC25A26, SLC25A28, SLC25A36, SLC25A38, SLC25A39, SLC25A40, SLC2A10, SLC2A9, SLC35A3, SLC35A5, SLC35B3, SLC35D2, SLC37A3, SLC38A5, SLC44A1, SLC46A1, SLC50A1, SLC66A3, SLC67A2, SLC9A2, SLC9A4, SLC9A9, SLC9B2, SLCO2B1, SLCO3A1, SLITRK4, SMIM26, SMS, SMURF1, SMYD5, SNAI2, SNAPC5, SNCAIP, SNRNP25, SNRPB2, SNX20, SNX30, SNX4, SOAT1, SOCS3, SOD1, SOX15, SOX5, SOX7, SP140, SPCS1, SPG21, SPI1, SPICE1, SPIN1, SPINK1, SPIRE2, SPOCK2, SPON1, SPOPL, SPRED1, SPRY1, SPSB1, SPTLC3, SRGN, SSH1, SSR2, SSRP1, ST3GAL6, ST6GAL1, ST6GALNAC2, ST8SIA4, STAB1, STAP1, STAP2, STARD5, STAT4, STEAP1, STEAP2, STING1, STK10, STPG1, STRADB, STX5, STYXL1, SULF2, SUN1, SUSD1, SVEP1, SYNPO, SYTL1, SYTL5, TAB3, TADA1, TAGAP, TAGLN2, TANC2, TANK, TARS2, TBC1D1, TBC1D2, TBC1D9, TBL2, TBX2, TBXAS1, TC2N, TCAF2, TCF19, TCF4, TDRKH, TEP1, TESK2, TESPA1, TFAP2A, TGFB1, TGFBI, THAP5, THEMIS2, THRB, TIFAB, TIGD2, TIMCC, TIMP3, TLE1, TLE2, TLR1, TLR2, TLR6, TLR8, TM7SF2, TMCC1, TMCO4, TMED4, TMEM106C, TMEM119, TMEM131L, TMEM147, TMEM14B, TMEM14C, TMEM156, TMEM171, TMEM176B, TMEM182, TMEM203, TMEM209, TMEM218, TMEM219, TMEM238L, TMEM243, TMEM248, TMEM256, TMEM39A, TMEM45A, TMEM45B, TMEM60, TMEM64, TMEM71, TMEM97, TMEM98, TMF1, TMPRSS2, TMPRSS4, TMTC2, TMTC4, TNF, TNFRSF17, TNFSF13B, TNS4, TOMM34, TOMM70, TOPBP1, TOX3, TPD52L1, TPRKB, TRAF3IP3, TRAF4, TRAK1, TRAPPC6A, TRIB2, TRIM24, TRIM33, TRIM45, TRIM47, TRIP10, TRMT44, TRPM6, TRPV2, TRRAP, TSC22D2, TSPAN1, TSPAN11, TSPAN6, TSR2, TTC32, TTC39A, TTC7B, TTC8, TTC9C, TTI1, TUBA4A, TUFT1, TWSG1, TXNDC16, TYMP, TYW1B, UBE2D4, UCP2, UMPS, UTP18, UTRN, UXS1, UXT, VAMP1, VAPB, VASP, VAT1, VAV1, VDR, VGLL1, VGLL3, VIM, VKORC1, VKORC1L1, VRK1, VRK3, VSIG10, VSIG4, WAS, WBP1, WDFY4, WDR19, WDR41, WDR6, WDR72, WDSUB1, WIPF1, WIPI2, WNT10A, WNT2, WNT5A, WNT7A, WWC1, XPR1, XRCC1, XRCC2, XYLB, YBX3, YIF1A, YIPF2, YIPF3, YPEL1, YWHAB, ZBED11, ZBTB10, ZBTB7A, ZC3H12A, ZCCHC17, ZCRB1, ZFAND2A, ZFP14, ZFPL1, ZNF100, ZNF107, ZNF12, ZNF138, ZNF141, ZNF208, ZNF222, ZNF233, ZNF254, ZNF257, ZNF273, ZNF282, ZNF3, ZNF366, ZNF385A, ZNF398, ZNF417, ZNF420, ZNF43, ZNF431, ZNF445, ZNF492, ZNF493, ZNF503, ZNF506, ZNF507, ZNF525, ZNF532, ZNF550, ZNF551, ZNF625, ZNF675, ZNF680, ZNF681, ZNF69, ZNF708, ZNF714, ZNF724, ZNF726, ZNF736, ZNF737, ZNF738, ZNF763, ZNF789, ZNF813, ZNF823, ZNF850, ZNF91, ZNF92, ZNF93, ZNF98, ZNG1A, ZSCAN16, ZSCAN23, ZYX

Column: mmc3.xlsx-S3A-Gene_symbol
Caption: We examined differential expression between subtypes (Figure S3G; **Table S3**)  Table S3. Information on genes significantly differentially expressed between Ta expression subtypes and functional categories enriched in these subtypes, related to Figure 2
Genes (1638): A2ML1, A4GALT, AASS, ABCB6, ABCC4, ABCD3, ABCF2, ABHD12, ABHD2, ABITRAM, ABL1, ABR, ABRAXAS1, ABTB2, ABTB3, ACBD5, ACO1, ACOT4, ACP3, ACSF2, ACSL1, ACSM3, ACSS3, ACTRT3, ACYP2, ADAM10, ADAM12, ADAM19, ADAM28, ADAM8, ADCK2, ADCY1, ADGRE2, ADGRE3, ADGRG1, ADGRL2, ADK, ADM, AFG3L2, AGFG2, AGMO, AGTPBP1, AHR, AIM2, AKR1B1, AKR7L, ALCAM, ALDH1B1, ALDH3B2, ALDH6A1, ALDOC, ALG1L2, ALG2, ALG3, ALKBH8, ALPK1, ALPK3, AMIGO2, AMMECR1, AMN1, AMOTL2, ANGPTL4, ANKAR, ANKDD1A, ANKFY1, ANKRD18A, ANKRD18B, ANKRD22, ANKRD42, ANKRD50, ANKRD9, ANKS6, ANLN, ANO5, ANO8, ANOS1, ANXA10, ANXA5, ANXA9, AP1S1, AP1S3, AP2M1, AP3M2, APCDD1, APOBEC3B, APOBEC3F, APOBEC3G, APOL1, APTX, AQP3, AQP9, AR, ARAP3, ARHGAP10, ARHGEF10, ARHGEF9, ARID1B, ARID3A, ARL4D, ARMCX5, ARRB1, ARSD, ASAH2B, ASAP1, ASF1B, ASPM, ASTE1, ASTN2, ATAD5, ATF3, ATF7IP, ATG9B, ATL1, ATL2, ATP10A, ATP1B1, ATP2C2, ATP5F1A, ATP8B2, AUNIP, AURKA, AURKB, B3GNT9, B4GALT3, BAG1, BAZ2B, BBS1, BBS12, BBX, BCAM, BCAR3, BCAT2, BCL11A, BCL11B, BCL2A1, BCL2L15, BCL6B, BCL9L, BDH2, BEND7, BEX4, BICD2, BICDL1, BICRAL, BIRC3, BIRC5, BLM, BLMH, BLTP3B, BMAL1, BNIP3, BNIPL, BPGM, BRCA1, BRCC3, BRD10, BRD3, BRIP1, BTBD10, BTBD16, BTBD9, BTD, BTF3, BUB1, C1GALT1, C1QTNF6, C1RL, C2CD2L, C2CD5, CA2, CA9, CAAP1, CABP4, CACNA1C, CACNA1D, CACNA1H, CACNG4, CALCOCO1, CALD1, CAMK2G, CAMSAP1, CAPG, CAPN14, CAPN8, CAPS2, CARD6, CARF, CARMIL1, CASP1, CASP14, CASP7, CATSPER1, CC2D2A, CCDC125, CCDC14, CCDC15, CCDC150, CCDC171, CCL13, CCL22, CCN1, CCNA2, CCNB1, CCNB1IP1, CCNB2, CCNE1, CCNE2, CCNG2, CCR7, CCSAP, CD200, CD24, CD244, CD28, CD55, CD99, CDC14B, CDC20, CDC25B, CDC25C, CDC26, CDC42EP1, CDC42EP3, CDC45, CDC6, CDCA2, CDCA3, CDCA8, CDH3, CDK1, CDK15, CDK2, CDK6, CDKN3, CDR2L, CDYL2, CEACAM1, CEBPA, CECR2, CELF2, CELSR1, CENATAC, CENPE, CENPF, CENPI, CENPK, CENPN, CEP112, CEP126, CEP152, CEP250, CEP55, CEP95, CERS3, CERS5, CGN, CGNL1, CHAF1A, CHAF1B, CHCHD7, CHI3L2, CHKA, CHMP1B, CIBAR1, CILK1, CIMAP3, CISH, CKAP2L, CLCN5, CLDN10, CLDN11, CLDN4, CLEC4M, CLEC5A, CLIC3, CLN3, CLN8, CLNS1A, CLSPN, CLSTN1, CLSTN3, CLTA, CLYBL, CMTM8, CNN2, CNTLN, CNTRL, COA5, COL4A2, COL5A2, COLGALT2, CORO2A, COX4I1, COXFA4L2, CPA3, CPE, CPM, CRCT1, CRISP3, CRYAB, CRYBB3, CSF2RB, CSNK1D, CSRNP1, CSRNP3, CST1, CST2, CSTA, CSTB, CSTF2T, CTBP2, CTPS1, CTPS2, CTSW, CUL4A, CWH43, CX3CL1, CX3CR1, CXCL1, CXCL17, CXCL8, CXXC5, CYB5R5, CYBA, CYP2J2, CYP3A4, CYP3A5, CYP4B1, CYP4F8, CYP4V2, CYRIA, CYSTM1, DAB1, DAB2IP, DBI, DCP1B, DCTN3, DDAH2, DDO, DDX20, DDX24, DDX31, DDX42, DDX60, DECR1, DENND2C, DEPDC1, DEPDC1B, DEPTOR, DHCR24, DHRS1, DHRS3, DHRS7, DHRS7B, DHX35, DIAPH3, DIDO1, DIRAS2, DIS3, DLGAP5, DMPK, DMRTA1, DMXL2, DNA2, DNAAF10, DNAJA1, DNAJC4, DOCK3, DOLK, DONSON, DOP1A, DOT1L, DPH3, DPYD, DQX1, DRAM1, DRC11, DRD1, DSC3, DSCC1, DSG2, DSTN, DTD1, DTL, DTWD2, DTX3L, DUS1L, DUSP1, DUSP10, DUSP5, DVL2, DYRK4, DYSF, DZIP1, E2F1, E2F3, EBF1, EBNA1BP2, EBP, ECI2, ECPAS, EDF1, EDN1, EDNRA, EDNRB, EEF2K, EFNA1, EFNB1, EFNB2, EHD2, EHHADH, EHMT1, EIF4E3, EIF4ENIF1, ELAC1, ELAC2, ELP1, ELP2, EMB, EMP2, ENDOD1, ENGASE, ENO1, ENO2, ENTPD4, ENTPD5, EPHX1, EPHX4, EPN3, EPS8L3, ERAP1, ERBB3, ERCC6L, ERCC6L2, ERF, ERLIN2, ERMAP, ERO1A, ERP27, ERP44, ESCO2, ESD, ESPL1, ETNK2, EVC2, EVX1, EXO1, EXO5, EXOSC2, EXOSC3, EXTL2, F2R, F2RL1, F5, FA2H, FAAH2, FABP3, FABP5, FADS2, FAH, FAHD2A, FAIM, FAM107B, FAM110C, FAM120A, FAM120B, FAM162A, FAM50B, FANCA, FANCB, FANCF, FASN, FASTKD2, FAT2, FAT3, FBLIM1, FBLN1, FBXL2, FBXO21, FBXO25, FBXO38, FBXW2, FCHSD2, FCRLB, FDFT1, FDXACB1, FECH, FEN1, FHOD1, FILIP1, FILIP1L, FJX1, FKBP15, FKBP9, FKTN, FLOT2, FLVCR2, FMNL3, FMO4, FNDC3A, FNIP2, FOLR1, FOXM1, FOXO1, FOXRED2, FREM2, FRMD8, FRZB, FTH1, FUBP3, FXN, FYN, FZD3, FZD6, G3BP1, GAB1, GABARAP, GALE, GALM, GALNT12, GALNT13, GARNL3, GAS2L3, GCLM, GCNT3, GCNT4, GDF11, GDF15, GDPD2, GDPD3, GEM, GFOD2, GINS1, GINS2, GINS3, GIPC2, GJB4, GJC1, GJD3, GLE1, GLT8D1, GLUD2, GMPR2, GNA14, GNAI1, GNAS, GNE, GNL3L, GOLGA1, GOLIM4, GOLM1, GPC1, GPLD1, GPR137C, GPR143, GPR27, GPR35, GPR4, GPX7, GRHL2, GRHPR, GRM8, GSDMA, GSDME, GSPT2, GSTA4, GSTM2, GSTM3, GSTM4, GSTP1, GTF3C4, GTPBP8, GTSE1, GUCY1A2, GUCY1B1, GYG1, GYG2, GYS1, H2AC25, H2BC26, H6PD, HACD4, HASPIN, HAUS6, HAVCR1, HCAR1, HCAR2, HCAR3, HCCS, HCLS1, HDX, HECW2, HERC6, HERPUD1, HES1, HEY1, HEYL, HGSNAT, HHAT, HILPDA, HJURP, HMGB2, HMGCS1, HMGCS2, HMMR, HMOX1, HNRNPA0, HNRNPA1L2, HOPX, HOXA1, HOXA13, HOXA3, HOXA5, HOXB2, HOXB5, HOXB6, HOXB8, HOXB9, HSD17B14, HSD3B1, HSPB8, HSPG2, HTATIP2, HTR1F, ICAM1, ICAM3, IDI1, IER5, IFFO2, IFI16, IFI27L2, IFI44, IFI44L, IFNLR1, IFT54, IFT74, IGFBP7, IGSF3, IGSF9, IKBKB, IKZF2, IL17RD, IL1A, IL1B, IL23R, IL2RG, IL33R, IL6R, IL7, ING3, ING5, INHBA, INSIG1, INSIG2, INTS10, INTS9, INVS, IQGAP3, IRAK1BP1, IRAK2, IRF5, IRS1, IRX3, ISOC1, ITGA4, ITGB3, ITGB6, ITM2A, ITSN2, JAZF1, JCAD, JPH1, JPT1, JUNB, KBTBD11, KCNG1, KCNK5, KCNN3, KCTD1, KCTD15, KDM3B, KDM4C, KIAA1191, KIAA1549, KIDINS220, KIF14, KIF15, KIF18A, KIF20A, KIF23, KIF24, KIF2C, KIF4A, KIFC1, KIFC3, KITLG, KLF12, KLF5, KLF8, KLHDC8B, KLHL9, KNL1, KRT13, KRT15, KRT23, KRT5, KRT8, KRTCAP3, KSR1, KSR2, L3MBTL3, L3MBTL4, LAMA3, LANCL2, LANCL3, LAPTM4A, LAS1L, LBH, LDLR, LDOC1, LEMD2, LGALS1, LGALS3, LGALS4, LGALS9, LGALS9B, LIMCH1, LIN7A, LIPG, LNPEP, LOXL2, LPA, LPAR1, LPAR3, LPCAT1, LRATD1, LRIG2, LRP12, LRP1B, LRP4, LRRC32, LRRC8D, LSP1, LTBP2, LYN, LYPLA1, LYST, MAB21L3, MACROH2A2, MAFF, MAGED1, MAGED2, MAML3, MAN1C1, MAN2B1, MAP2K1, MAP3K8, MAP3K9, MAP7D3, MAP9, MAPK10, MAPK3, MAPK6, MAPK8IP3, MAPKAP1, MARCHF3, MARK4, MARS2, MAST2, MAT2B, MAVS, MBD5, MCAM, MCC, MCCC2, MCEE, MCM10, MCM2, MCM8, MCRIP1, MCUR1, MDK, ME2, ME3, MECOM, MED27, MEST, METTL16, MFAP3L, MFSD6L, MGAT1, MGAT4A, MICB, MINDY3, MIPOL1, MME, MMGT1, MMP19, MMRN2, MNS1, MNT, MOB3C, MOCOS, MOCS1, MOGAT2, MORN2, MOSPD1, MPV17L, MR1, MRPL50, MRRF, MSMB, MSRB2, MT1F, MTAP, MTCL2, MTFR2, MTHFD2, MTMR11, MTRR, MTSS2, MUC20, MVB12B, MVD, MVK, MVP, MYBL2, MYCT1, MYLK, MYO19, NAA35, NADSYN1, NAGK, NALF2, NAMPT, NAV1, NAV2, NCAPG, NCAPG2, NCAPH, NCBP1, NCEH1, NCF4, NCKIPSD, NCOA5, NDC80, NDRG2, NDUFV1, NEDD4, NEDD9, NEK10, NEK2, NEK3, NEK6, NEK9, NEO1, NES, NET1, NEU1, NFKB2, NFKBIA, NFKBIZ, NFX1, NGEF, NGRN, NIBAN1, NID2, NIFK, NIN, NIPSNAP3A, NISCH, NLGN4X, NMRK1, NOB1, NOCT, NOL6, NOL8, NOP9, NPNT, NR1H4, NR3C1, NR3C2, NR4A1, NRCAM, NRP2, NSD1, NSD2, NSG1, NSMAF, NSMF, NSUN7, NT5C, NUB1, NUCB2, NUF2, NUP214, NUSAP1, NYAP2, NYNRIN, OAS2, OAT, OCLN, ODC1, OIP5, OLFML2A, ONECUT2, ORC1, ORC2, ORC6, OSBPL2, OSGIN2, OVGP1, OXA1L, OXCT1, OXGR1, OXNAD1, P2RY2, P4HB, PABIR1, PADI1, PAG1, PAK4, PALLD, PALM3, PAM, PAQR5, PAQR7, PARD6B, PARP11, PARP12, PARP15, PARP9, PARPBP, PBK, PBX1, PBX3, PCLAF, PCTP, PCYOX1, PDCD2, PDCL, PDE3B, PDGFB, PDGFC, PDGFRB, PDIA5, PDK1, PDLIM1, PDS5B, PDXK, PELI1, PELI2, PEPD, PEX11B, PFAS, PFKFB3, PFKFB4, PGAP4, PGF, PGPEP1, PGRMC2, PHF2, PHF21A, PHF8, PHGDH, PHKB, PHLDA1, PHLDB2, PHTF2, PIAS2, PIAS3, PIK3R1, PIP4K2B, PITPNA, PITRM1, PJA1, PKD2, PKN1, PLA2G2F, PLAA, PLAGL1, PLAU, PLBD2, PLCD3, PLCXD1, PLD1, PLEC, PLEKHG6, PLEKHS1, PLK1, PLPP1, PLPPR2, PLS1, PLTP, PLXDC2, PLXND1, PMEL, PMM1, PMPCA, PNKD, PNRC1, POC1A, POC5, PODXL2, POFUT3, POGLUT1, POLQ, POLR1A, POLR1E, POLR1F, PON2, POU5F1, PPARD, PPHLN1, PPIC, PPP1R12B, PPP1R3C, PPP1R3D, PPP2R2B, PPP2R5B, PPP6C, PRAG1, PRC1, PRDM5, PREX1, PRIM1, PRKCE, PRKCH, PRKCQ, PRKX, PRPF4, PRPSAP2, PRR11, PRR15, PRR5L, PRRC2B, PRRG1, PRSS16, PRSS22, PRSS23, PRSS3, PRSS8, PRTFDC1, PRXL2A, PSIP1, PSMB7, PSMC3IP, PSMD5, PSORS1C2, PTAR1, PTGR3, PTPDC1, PTPRE, PTPRG, PTPRK, PTPRS, PTTG1, PUM3, PVALB, PXDC1, PYCARD, PYGL, QDPR, QPRT, RAB27B, RAB30, RAB40C, RAB8B, RAB9A, RABEPK, RAD1, RAD51, RAD51AP1, RAD54L, RAI14, RAI2, RALBP1, RANBP17, RANBP2, RANBP6, RANBP9, RAP1B, RAP1GAP, RAP1GDS1, RARRES1, RASSF4, RAVER2, RBBP8NL, RBM11, RC3H2, RCAN2, RCAN3, RDH13, RDM1, REG4, RELL1, REPIN1, RETREG1, RFFL, RFT1, RFX2, RFX3, RGL1, RGP1, RGPD3, RGPD4, RGS16, RGS2, RGS5, RHBG, RHCG, RHOB, RHPN2, RIC1, RIC3, RIGI, RIMKLA, RIMKLB, RIOK1, RIPK4, RNASE1, RNASE7, RNF114, RNF130, RNF14, RNF152, RNF157, RNF180, RNF20, RNF217, RNF38, ROBO1, ROR1, RORC, RPIA, RPL10A, RPL12, RPL27, RPL35, RPL38, RPL7, RPL9, RPP14, RPP25L, RPS12, RPS23, RPS27L, RPS3, RPS4X, RRAGA, RRM2, RSPH3, RTKN2, RUMY2, RUMY4, RUNDC1, RUNX2, RXRA, RXYLT1, S100A2, S100A4, S100A9, S1PR1, SACK1D, SACK1H, SAMD12, SAMD9, SAMD9L, SAMM50, SARAF, SATB2, SC5D, SCD, SCD5, SDC1, SEC16A, SEC61B, SEMA6D, SEMA7A, SEPTIN6, SEPTIN9, SERINC2, SERPINA1, SERPINB5, SERPINB8, SERPINB9, SERPINE1, SERPING1, SET, SETDB2, SETX, SGCB, SGIP1, SGK2, SGO1, SGO2, SGSM2, SGSM3, SH2D4A, SH3BP5, SH3GL1, SH3KBP1, SH3PXD2A, SH3TC2, SHCBP1, SHH, SHROOM1, SHROOM2, SIAE, SIGLEC6, SIGMAR1, SIM2, SINHCAF, SIRAL2, SKA1, SKA3, SKAP2, SLAIN1, SLC16A3, SLC16A5, SLC17A5, SLC18B1, SLC19A2, SLC1A6, SLC20A1, SLC22A23, SLC25A10, SLC25A19, SLC25A46, SLC25A51, SLC25A52, SLC27A2, SLC28A3, SLC29A1, SLC2A6, SLC2A9, SLC30A2, SLC30A4, SLC38A11, SLC44A3, SLC46A1, SLC46A2, SLC46A3, SLC50A1, SLC6A6, SLC6A8, SLC71A2, SLC9A7, SLC9A8, SLCO3A1, SLCO4A1, SLCO4C1, SLITRK4, SLITRK6, SMARCA2, SMARCD1, SMC1B, SMG6, SMG9, SMU1, SNAP91, SNAPC3, SNRNP25, SNRPA1, SNTB1, SNX19, SNX8, SORBS1, SOWAHB, SOX15, SP100, SP110, SPAG4, SPAG9, SPATA17, SPATA7, SPATS2, SPC24, SPC25, SPIN1, SPINK8, SPMIP8, SPNS2, SPOCD1, SPOCK1, SPRR1A, SPRR1B, SPRR3, SPRY4, SPTLC1, SPTSSB, SQLE, SQSTM1, SREBF2, SRGAP2, SRPRB, SRSF6, SSBP3, SSH3, ST3GAL2, STAG2, STAMBPL1, STAT3, STAT6, STEAP1, STEAP1B, STEAP2, STIL, STK17B, STK3, STK40, STN1, STOML2, STON2, STRIP1, STX17, STX2, STX3, SUGP1, SULT1C2, SULT1C4, SULT1E1, SULT2A1, SUMF2, SUN1, SUPT3H, SUSD2, SVOPL, SYK, SYNE3, SYNE4, SYNJ2, SYNM, SYT7, SYT8, TACC3, TAF1, TAF4B, TAF7, TAGLN2, TAPBPL, TARS3, TBC1D13, TBC1D14, TBC1D2, TBC1D30, TBC1D4, TBX20, TBX6, TCAF2, TCF19, TCTN3, TDO2, TDRD7, TDRKH, TEAD3, TENT5C, TESK2, TEX30, TFCP2, TFDP2, TFF2, TFPI, TFRC, TG, TGFA, TGFBR1, TGOLN2, TH, THBD, THG1L, THNSL1, THRA, THSD7B, THY1, THYN1, TICRR, TIGD2, TIMM9, TIMP4, TJP3, TK1, TLCD1, TLCD3A, TLCD4, TLCD5, TLE4, TLN1, TLN2, TLR1, TLR2, TLR3, TLR4, TM2D2, TM4SF18, TMCC3, TMED6, TMEM106C, TMEM123, TMEM165, TMEM184A, TMEM184B, TMEM185B, TMEM192, TMEM40, TMEM45B, TMEM47, TMEM62, TMEM63B, TMEM97, TMEM98, TMPRSS2, TMPRSS4, TMTC4, TMX4, TNFAIP3, TNFAIP6, TNFRSF12A, TNFRSF1A, TNIK, TNKS, TNNC1, TNS4, TOMM34, TOPORS, TOR1A, TOR1B, TP53, TP53I3, TP63, TPCN2, TPD52L1, TPGS2, TPM1, TPRG1L, TPST2, TPX2, TRAF6, TRAM1L1, TRANK1, TRAPPC1, TRIM14, TRIM17, TRIM2, TRIM21, TRIM24, TRIM35, TRIM59, TRIM62, TRIP13, TRMT10B, TRMU, TRNT1, TRPC1, TRPC6, TRPM4, TRPS1, TRPV3, TRPV6, TRUB2, TSC1, TSC22D2, TSGA10, TSHZ2, TSKU, TSPAN1, TSPAN15, TSPAN18, TSPAN5, TSPYL1, TSTD2, TSTD3P, TTC39A, TTC39B, TTC7B, TTC9, TTF1, TTI2, TTK, TTLL1, TTLL11, TTLL12, TTPAL, TUBB4B, TUT7, TXLNG, TXN, TXNIP, UBAC2, UBB, UBE2C, UBE2E1, UBE2E2, UBE2E3, UBE2R2, UBE2T, UBIAD1, UBQLN1, UBTF, UBXN1, UBXN10, UBXN2B, UFSP2, UHRF1, UHRF2, ULBP3, ULK2, ULK3, UNC13D, UNC5B, UPK1A, UPK2, UPK3A, UPRT, URM1, USP13, USP20, USP22, USP27X, USP40, USPL1, UTP14A, UXS1, VARS1, VAV2, VCF1, VCP, VDAC1, VEGFA, VGLL1, VGLL3, VKORC1, VMA22, VPS36, VRK1, VTCN1, VWA1, VWA5A, VWA8, VWDE, WDR3, WDR41, WDR5, WDR76, WDR91, WIF1, WNT10A, WNT7A, WNT7B, WSB1, WSCD2, WWC1, WWOX, XBP1, XPA, XPR1, XRCC2, XYLT1, ZBTB26, ZBTB44, ZBTB6, ZC2HC1A, ZC3H12A, ZC3H4, ZC3H8, ZC4H2, ZCCHC7, ZDBF2, ZDHHC13, ZDHHC15, ZDHHC18, ZDHHC2, ZDHHC21, ZDHHC4, ZDHHC9, ZER1, ZFP3, ZFP36L1, ZFYVE19, ZHX2, ZKSCAN7, ZMAT1, ZMIZ1, ZNF114, ZNF154, ZNF165, ZNF175, ZNF184, ZNF189, ZNF197, ZNF215, ZNF236, ZNF264, ZNF268, ZNF280C, ZNF287, ZNF300, ZNF334, ZNF346, ZNF396, ZNF407, ZNF416, ZNF418, ZNF432, ZNF460, ZNF462, ZNF483, ZNF488, ZNF503, ZNF510, ZNF516, ZNF532, ZNF552, ZNF581, ZNF594, ZNF605, ZNF608, ZNF613, ZNF618, ZNF658, ZNF667, ZNF692, ZNF695, ZNF711, ZNF75A, ZNF75D, ZNF772, ZNF780B, ZNF823, ZNF827, ZNF830, ZNF841, ZNRF1, ZSCAN12, ZSCAN30, ZSCAN4, ZSWIM1, ZWINT
